Paper: PMC8816890
Source: Rummagene, which extracts columns of genes from supplementary tables. Genes are given as human symbols even where the study used another organism, and not in the table's order.

Column: cir-21-0539_supplementary_data_file_supp1.xlsx-Table_S6-Unnamed_1; cir-21-0539_supplementary_data_file_supp1.xlsx-Table_S6-Unnamed_9
Caption: Click here for additional data file
Genes (68): ANP32B APMAP ARL6IP4 ARPC2 ATP5F1A ATP5MJ ATP6V1G1 C11orf58 CCL4 CCL5 CCR7 CD3G CMC1 COX7A2 CST7 CUTA CYLD DBI EIF3D EVI2B FBL FXYD5 FYN GABARAPL2 GZMA GZMH GZMM HLA-DPA1 HLA-DRA HLA-DRB1 HNRNPK IFITM2 IL32 ITGB2 KLRD1 KLRG1 MT-CYB MT-ND3 MT-ND4 MT-ND5 NAP1L1 NDUFA1 NDUFB11 NELL2 NKG7 P4HB PDIA3 PEBP1 PSME2 RCAN3 RGS10 RNASET2 RPL17 RPL37A RPS11 RPS27L RPS4Y1 S100A4 SEC61G SERBP1 SERP1 SH3BGRL3 SNRPD2 SNU13 SSR4 TCF7 TIGIT UXT
